Gene lists read by software from the paper's tables and supplementary files (Rummagene). Names were converted to human gene symbols, whatever the organism studied; row order is not kept.

Genes (33): ANOS1, APOE, ATG7, BCAT1, CCL7, CD163, CD68, CD84, CHI3L1, CHIT1, CLEC5A, COL8A2, COLEC12, CTSK, CXCL5, CYBB, DNASE2B, EMP1, FDX1, FN1, GM2A, GPC4, MARCO, ME1, MS4A4A, MSR1, PCOLCE2, PTGDS, RAI14, SCARB2, SCG5, SGMS1, SULT1C2
Column: 41467_2019_10369_MOESM2_ESM.xlsx-Supplementary_Data_1A-Genes
Caption: LIF and TAMs across several tumor types of The Cancer Genome Atlas (TCGA) (Fig. **1**)  Supplementary Data 1

Paper: PMC6559950
